Gene lists read by software from the paper's tables and supplementary files (Rummagene). Names were converted to human gene symbols, whatever the organism studied; row order is not kept.

Genes (7): IL4, IL17F, IL17A, IL5, IL13, IL10, IL22
Column: v1.xml-Table_3-Unnamed_0

Paper: PMC4065816
